Source: Rummagene, which extracts columns of genes from supplementary tables. Genes are given as human symbols even where the study used another organism, and not in the table's order.

Genes (13): BCL10 DDX4 ERG ITCH MAP3K5 MARCHF7 MARK4 MCL1 NUAK1 PEX5 PSD SMAD4 SMURF1
Column: 18_2015_Article_1851.nxml--Substrates
Caption: domain is a ubiquitin-like module (Ubl) in the N-terminal extension (amino acids 886–970) (Fig. **1**)  List of substrates and proteins interacting with USP9XAF-6AGS3α-SYNUCLEINASK1BCL10β-CateninEFA6Epsin/liquid facetsErbB2ERGITCHMARCH7MARK4MCL1NUAK1PEX5SMAD4SMURF1SMNSURVIVINVASA

Paper: PMC4427618
